Gene lists read by software from the paper's tables and supplementary files (Rummagene). Names were converted to human gene symbols, whatever the organism studied; row order is not kept.

Genes (20): ACBD4, MTM1, ADSS2, SH3GLB2, SSR1, GMCL1, ZNF414, MXD4, VPS4B, UBE2W, TRABD, PARP10, ACBD3, SH2B1, ARHGAP4, ERGIC2, SIPA1, TXNDC9, PACS2, CANX
Column: fonc-10-00149.nxml--Correlated_gene
Caption: co-expressed genes were ACBD3, ADSS, ERGIC2, CANX, MTM1, UBE2W, GMCL1, TXNDC9, VPS4B, and SSR1 (**Table 5**)  Top 10 positively and negatively co-expressed genes of FBXW4PACS2TRABDPARP10ARHGAP4ACBD4SIPA1SH3GLB2SH2B1ZNF414MXD4ACBD3ADSSERGIC2CANXMTM1UBE2WGMCL1TXNDC9VPS4BSSR1

Paper: PMC7056870
